Gene lists read by software from the paper's tables and supplementary files (Rummagene). Names were converted to human gene symbols, whatever the organism studied; row order is not kept.

Genes (11): MT-ND1, HK2, MT-ATP8, PPARGC1B, HPRT1, GCK, PKM, GAPDH, MT-ATP6, PPARGC1A, NRF1
Column: elife-50705-supp1.xlsx-Sheet1-Target
Caption: Primer sequences

Genes (1601): ECPAS, CTSD, HMOX2, PAK2, EFHD2, OSBP, EIF3J, POFUT1, TNPO3, FDXR, PLIN3, RPL35A, HIBADH, PDCL3, TBCA, FLNA, USP15, DHRS4, ZYX, PSMD2, SNRPF, ALG1, RAB1B, MAGED2, CPS1, IMMT, AP2A2, IPO5, SRSF2, PPME1, TWF2, TUBB6, ARPC2, HSPB1, HSPA8, CACYBP, ATL3, EEF1B2, APEH, AGFG1, PRDX5, NIT2, PAICS, SPTLC1, DFFA, FNTA, NCBP1, NAA50, SLC1A5, EIF4E, DNM2, IDI1, NUCLEOLIN, REEP5, PPM1G, SHMT2, BAG2, KPNA3, POLD2, GALK1, RPS4X, CD109, FARSB, TRAM1, LDHA, RIC8A, GYG1, YWHAB, HACD3, ANXA6, PTBP1, ALDOA, SEC23A, RDX, LRRC40, COPS2, MEAK7, HINT1, SPNS1, RRAS, HUWE1, EXOC7, ABCF2, COASY, LRRC59, EIF3E, MGST1, DYNLL1, LARS1, SCFD1, RPS14, NUP155, APMAP, TGM2, U2AF1, ESYT1, CYP24A1, PDIA3, TPP2, CAVIN2, FAM107B, USP47, FXR1, RDH11, EIF3F, SRM, HPCAL1, BCLAF1, DHRS7, WBP2, GLRX, ANP32B, CMPK1, RPL21, VPS26A, CCAR2, OSGEP, GNB1, RPS3A, GBF1, NUTF2, NQO1, ALDH3A1, AIMP1, IDH3B, CDC42, DIAPH1, HINT2, PSMC4, PHB1, NSDHL, MSH6, ALDH3A2, SRSF1, PSMC1, RHOC, SCP2, CTBP2, HDGF, PGAM1, TUFM, MYO1E, FKBP1A, AIMP2, ARF6, WDR1, EIF3G, S100A13, AASDHPPT, HNRNPUL2, TWF1, PPP2CA, ERBIN, LYPLAL1, GSS, RTCA, SF3B2, AARS1, ARHGAP1, GPS1, HNRNPR, RPS15A, GCN1, DHX15, PSME1, TACO1, USP5, COX4I1, DSTN, ERP29, UCHL5, GNE, ERO1A, RAN, NAGK, AARSD1, HSP90B1, RPL9, PFN1, HMGCS1, XRCC6, ECH1, EZR, AKR1C2, DDX42, ANXA5, CDC42BPB, PSME4, EIF2S2, STIP1, DTYMK, UBE2K, QSOX2, WDR77, RAB32, COX5A, DYNC1LI1, ARL3, PRMT5, CCT2, RPLP1, NCEH1, SMU1, RAB3GAP1, PPIA, LRPPRC, AHNAK, CALU, XRN2, ARFGEF1, HNRNPC, ZMPSTE24, AKR1B10, PHGDH, DLST, RAB18, ATP5PD, FKBP4, HDLBP, SF3B4, NSF, AP2B1, TM9SF2, GMPS, PHB2, PSMD4, SMS, TALDO1, CTSB, SRP9, PUM1, PIN4, PIR, SLC25A6, MRPL12, THOP1, SPTBN1, ADSL, SH3BGRL, TUBA4A, ERP44, SH3BGRL3, RO60, PGK1, RPL26, PITPNA, NAP1L4, LGALS1, YBX3, CD44, SLC25A3, NOSIP, NPC2, HPRT1, TUBA1B, PTRHD1, SUB1, AKR1A1, PDXK, ADK, SERPINB6, DDX23, PSMD11, BANF1, PI4K2A, ECI1, DHX9, NPEPPS, ME2, PRPSAP1, COPS3, FKBP10, DYNC1I2, RPS15, RPS13, GOLGA4, ARPC5L, CSTB, PAFAH1B2, CORO1C, LTA4H, CUL2, CCDC47, TSNAX, MAGT1, PDHA1, FBXO22, PSMC5, CCT3, RPL17, ACAT2, CDC37, S100A6, CEMIP2, ACLY, TRMT6, ADI1, MSH2, PLS3, VCL, FLNB, HNRNPF, IMPA1, KTN1, PAFAH1B1, SHMT1, ENO1, ACO2, CSNK2A2, RTN4, TUBB4B, RAB10, GOT1, HNRNPUL1, STMN1, SFPQ, EIF3K, SUPT5H, PGM1, SARS2, FLII, ARL1, NPM1, GINS3, PSMD14, MID1, PABPC4, NRCAM, PGLS, EIF4G1, MAP1B, APRT, SNX5, COPG1, PPID, NUDT19, PLAA, CNOT12, RPL10, ECI2, CNOT1, ARL2, SRP68, ARPC1B, TRMT61A, ABCE1, RPS7, IGFBP4, TNS3, MAT2A, SNRPD2, ZRANB2, RPL34, CTTN, EIF3B, VIM, IGF2BP1, PRDX6, CHMP4B, ARF5, LMAN1, RPL5, NAXE, DPYSL2, NEDD8, DPP3, AKR1B1, ATOX1, CCT6A, GOSR1, TCEA1, DNAJA1, DSG2, SHTN1, SEC22B, HMGB2, CALM1, COPE, OGA, AHNAK2, TPM4, HADHB, PSMF1, CUL1, MRPS11, MYL6, ITGA2, SF1, EIF2AK2, GLS, PSAT1, HERC4, CNN3, NIBAN2, ALDH16A1, POLR2B, ARIH1, TNFAIP2, CTSL, SEPHS1, G3BP1, ACACA, EIF4A3, NLN, GRWD1, CLUH, MT-CO2, PAFAH1B3, CD59, FKBP15, GART, MRPS34, CCT8, RANBP3, MRPL38, CSNK2B, RUVBL1, ACTG1, PSMB4, TUBB, RPS6KA3, RUFY1, NOLC1, THRAP3, MAP7, RPS16, HNRNPU, EGFR, PLEC, SCRN1, EIF4B, CASP6, TSLIG3A, AGR2, TXNL1, ACAA2, CLPX, FAM3C, NUCB1, ACTR3, MAPK1, RNF213, RPL35, STRN, IDH3G, EDF1, S100A4, HMGB1, KLC1, COPS6, EFTUD2, CAVIN1, CERT1, UBR4, RBBP9, MACF1, MEMO1, SSB, SURF4, EIF3M, ARHGEF1, EDC4, TES, SLC25A11, SRI, SCARB2, PHF5A, PFDN2, WASHC5, EEF1A2, CTNNBL1, SNX2, RPL37A, TSR1, RPS11, RPL27, GNG12, MCM7, PPP1CA, EPB41L2, DARS1, ACADVL, CES1, FKBP3, TM9SF3, EEF1D, GEMIN4, MCM5, OPA1, NASP, ANXA4, IDH3A, SCRIB, CCT5, MOV10, MPST, ADAM10, TBCE, TMED9, RRM1, ACTR2, INF2, LRRFIP1, ZNF207, CRIP1, BASP1, SNRPA, ACP1, SNRPD1, UCHL3, FUBP1, RAB9A, TATDN1, VASP, LAMTOR1, ALYREF, NME1, HNRNPAB, IARS1, LIG1, NPLOC4, GNA13, DDX19A, PLS1, CDK5, LYPLA1, CSRP1, NDUFAF2, TXNRD1, PTGR1, RPS12, NTMT1, CAST, ADH5, CSE1L, POLDIP2, HYOU1, CLINT1, ATP6V1C1, HSD17B4, ACSL3, RPS19, SRSF3, PALLD, TXNDC9, TIMM50, IPO7, CNOT9, CUL4B, MMS19, MVP, PRNP, PGRMC2, PRKAR1A, TRNT1, CAPRIN1, MYG1, COMT, KIF21A, BPNT1, ZPR1, RPL28, NAE1, TOLLIP, MESD, EPRS1, GRB2, SRP14, DIABLO, FHL2, JUP, DCTN1, NAP1L1, DCTN2, PPIL1, NSFL1C, TMSB10, SMC4, CIAO2B, DBNL, RAB34, SUGT1, P4HA2, VPS29, PODXL, RSU1, SLC3A2, CLPTM1, RBM8A, USP14, HNRNPA0, SGPL1, TRMT112, PSMA3, CLTC, HDHD5, GPD2, RBM39, PRKAA1, NUDCD1, VTA1, TLN1, PSPH, PDCD10, TKFC, SLC25A13, RPL13A, GLB1, PPAT, GCLC, SOD2, HRAS, GSTP1, COPS4, SRRT, GLOD4, EIF3A, ARHGEF10, ALDH7A1, MYH9, EPHB2, NUP93, COMMD3, UBE2I, BCL2L1, NACA, LMCD1, GIGYF2, HGS, AP2A1, EIF3D, DPP9, TSG101, PPP2R2A, TMEM263, SKP1, IKBIP, AGPS, AKT2, PFKM, CTNNB1, LONP1, PSMD7, PFDN1, FAM114A1, ARL6IP5, UBE2V1, MAP2K3, RAP1B, HSPA9, PSMD3, ENO2, PRPF6, BLVRB, ILF3, LASP1, SNX17, GNS, UFD1, RANBP1, GSDME, HSD17B12, RPL23, VAPA, RPL12, RPL38, GLRX3, GET3, SRSF6, AIP, NONO, FASN, DNPH1, MARCKS, PTPN11, ABHD14B, ATP1B3, NENF, ANP32E, CYCS, PTGES2, EIF4H, TIPRL, CLIC1, RAB7A, HSP90AB1, EIF1AX, KPNA2, AP3B1, SRC, GMPR2, PPP1CB, TPT1, ACTR1A, NOP56, UBA6, UGP2, CD81, RTRAF, TUBB3, AK1, PRKCA, RAB5C, PAPSS1, PXN, SUMF2, KHSRP, PRPS2, SRRM2, XRCC5, UPF1, METAP2, RPS29, EIF5B, TPM2, PSME2, PSMB2, DUSP3, CLTB, MRPS2, ITPA, PA2G4, RELA, IL18, SQSTM1, ILF2, MAPRE1, ALDH2, CRYZ, C1QBP, HSPD1, SMC2, TMSB4X, EHD2, RPA3, M6PR, SPTAN1, ATP2A2, TPD52L2, TJP1, TXNDC12, GALE, ACO1, ARL8B, MTPN, CNN2, KPNA4, RHEB, GDI2, SCO1, TRMT10C, SERPINH1, SERPINB1, GPI, SPAG9, MRPL46, COPG2, NDRG3, EEF2, RPL24, PRPF19, KRT18, PEA15, IMPDH2, NT5C2, PDE12, ABCF1, TUBB2B, NNMT, ESYT2, PUS7, SUCLG2, BCAT2, PPA1, RPS8, RCN1, CAPNS1, PRPF31, DDX17, PDCD5, GANAB, PRRC2C, SFXN1, ALDH1B1, ARPC3, DNAJC10, RPS6, FN3KRP, CHORDC1, PMVK, SUCLG1, PSMD10, ITGA6, ATXN2L, CTNNA1, TUBB8, DTD1, EIF5, TXN, PSMA6, TPD52, FH, PLD3, CPLX2, NEDD4, ECHS1, RAB2A, DBN1, ELOC, ATP6V1A, ENOPH1, STOML2, FKBP2, RPS5, CCT4, CYB5B, PCBD1, CARHSP1, AP2S1, TMA7, XPNPEP1, YWHAE, MAP4, RPL11, RPIA, CAP1, DBI, S100A11, UBQLN1, EIF2B1, IPO9, PSMC2, PAPSS2, TFRC, UCK2, LAP3, SNU13, STAU1, ARCN1, PPA2, DCTPP1, PPP2R5D, IDH1, PLOD2, OLA1, DNAJC9, FBL, PACSIN2, RPL6, YWHAZ, DDX6, HNRNPK, TPI1, DNAJC2, NAPA, MRPS9, GAA, DNAJB1, PSMB1, ALDH9A1, NAA10, UBA2, PYGB, RAB14, FKBP9, CS, CFL2, ADISSP, THUMPD3, RPL27A, MRPS27, PSMA5, RPS20, AP1M1, RPS27, RHOG, COX5B, KIF5B, SH3GLB2, NPC1, CNBP, AKAP12, YBX1, SRXN1, ATXN10, PTMA, ITPR3, CAV1, COPB1, GNAI3, VAT1, RPA1, TIGAR, MCM6, PROCR, DNM1L, H4C1, DHCR7, SF3B1, FEN1, ME1, HSPE1, PDIA4, YWHAH, SEC23IP, DAP3, SF3B3, SWAP70, SDCBP, UGGT1, LARP1, EML4, SCARB1, PPP2R1A, NAA25, ARF4, DERA, HARS1, ASPH, USO1, NUDC, TSFM, TRIM47, RPN1, HM13, MTHFD1L, CALD1, STOM, TIMM13, ETFB, PTGES3, CSDE1, RAI14, BSG, SNX4, ITGA3, SART3, MSN, SEC13, CPPED1, MRPS12, VDAC2, EIF2S1, BAG6, PRKCSH, MRPL37, FUS, TMX1, UBA1, FASTKD4, STT3B, TPM1, PITRM1, HNRNPM, PSMD13, RTCB, ACBD3, ALDH1A1, IGF2R, CALR, LANCL1, ATP5MG, GLG1, CDK5RAP3, FERMT2, VARS1, PSMB7, ARPC1A, PCNA, ERMP1, ELAVL1, NAPG, GRPEL1, DCBLD2, MYDGF, PHPT1, PC, SYNGR2, ACTN1, LPP, PSMD8, HSD17B10, CAND1, DDX1, CAPN2, GALNT2, CRK, TPR, PTBP3, RARS1, PREP, MDH1, FUBP3, RPS17, ARPP19, RPAP3, RPL29, STX5, HAT1, LACTB2, ARHGDIA, ATP5PB, NMT1, SEC31A, RUVBL2, PSMA2, ATP6V1E1, TTC1, RPS3, STXBP3, TST, CCDC22, IQGAP1, IST1, NSUN2, ABCC2, NCSTN, UBE2M, NUP43, OAT, PTCD3, BCAP31, OCIAD2, DARS2, PFKP, PSMG1, TCP1, CYB5R3, CFAP20, RPL19, CCDC6, PSMD6, NANS, GSK3A, ESD, PBDC1, ATIC, MOGS, SPR, CYRIB, GOT2, PFDN6, PGRMC1, DAD1, SUCLA2, HSDL2, BUB3, RNPEP, GNB2, CARS1, SFN, PICALM, ATP5F1A, CTPS2, PEBP1, IDE, BID, AP2M1, ALDH18A1, TECR, SERBP1, PMPCB, OGFR, YKT6, ALDH3B1, PCK2, BCCIP, HIBCH, PLPBP, FADS2, CAPG, L3HYPDH, ALCAM, CAD, NUP62, RPS9, ATP5F1B, UMPS, VDAC1, PYCR1, SLC7A5, NRDC, TARDBP, PRPF8, CPOX, SDSL, USP7, AP1G1, SMYD5, PDHB, EEF1E1, CCT7, HSP90AA1, FLOT1, MTHFD1, TSN, ABCC1, PRMT1, CAT, ADSS2, MCTS1, CDC73, FLOT2, RPS18, PMPCA, PEPD, TMOD3, HSPBP1, NCKAP1, XPOT, ATP6V1B2, TRAP1, ADPGK, PPP4C, LMAN2, SSBP1, VPS4A, FARSA, PSMA4, ABCD3, RPL18, RPL18A, BOLA2, HEBP1, IARS2, ABHD10, GNPDA1, FAM120A, TMED10, SAR1A, CBX3, PFKL, CPNE3, UBE2L3, TRIP13, GSTK1, MRPL17, TUBA1C, AKAP13, MLEC, CLU, ERGIC1, PSMB5, DYNC1H1, SERPINB9, STRAP, RPN2, NARS1, CISD2, HNRNPL, IGBP1, LAMB1, CIAPIN1, EEA1, OGDH, NRBP1, SQOR, ACSL4, PRDX1, MRPS22, UBE2Z, ATP5MF, MYO1B, HSPA2, ADA, TFG, CAPN1, NCAPG, CAPZA1, PRPS1, PGD, PRDX3, RBM12, CDK6, TXNDC5, PSMD12, ANXA1, PDCD6, UBE2O, ADRM1, PSMD9, TUBB4A, PKM, LPCAT1, RPS25, EIF3I, TPM3, GLO1, YWHAG, HSPA14, SEC11A, NDUFAB1, AAMP, EHBP1, UQCRC2, LACTB, ELAC2, HSPH1, XPO7, VPS4B, PYGL, ELP1, GSTO1, MCM4, QDPR, SYAP1, ERLIN1, RAP1GDS1, CORO1B, GFPT1, HNRNPA2B1, HADHA, PAWR, EMC1, ATP2B1, TOMM70, PITPNB, RPL7A, PPIB, PGAM5, SUMO2, PDAP1, RPL13, SLK, ANKFY1, UBQLN2, S100A16, AK4, MCCC2, DDOST, CFL1, ACOT9, RPS24, TRIM28, BZW2, TMEM43, MIX23, RPLP2, G6PD, CZIB, GBE1, PSMD5, BAG3, IDH2, PDLIM5, HNRNPH1, GEMIN5, PSMB3, HNRNPD, RRBP1, PSMA1, CYB5A, SKIC8, GFUS, STAT1, PPP1R7, PGP, VPS13C, SORD, UBA3, KARS1, PTPA, XPO1, HSPA4L, CNP, LETM1, ATP6V1G1, SYNCRIP, ACOT7, TMEM33, GALNT7, LRRC47, MAP2K1, CHP1, CLIC4, TMED5, TTLL12, CHMP2A, NDUFS3, PMM2, DNAJC7, ETFA, LIN7C, PON2, RPL36, GDI1, RPS23, SND1, BLVRA, SNX1, MYO1C, MRPL14, SRP72, GSPT1, GCSH, NAA15, NUDT5, PSMA7, PCBP1, MYOF, EWSR1, P4HB, COPB2, HMOX1, PSMD1, FAU, ARPC4, SIGMAR1, SLC2A1, GNAS, CARM1, HSPA5, EHD1, ANXA7, CAPZA2, PSMC6, COPA, PFAS, PPM1B, KPNB1, TKT, RPS21, PRPSAP2, PDIA6, HNRNPA3, NAMPT, DNM1, HEXA, RPL7, TARS1, GRHPR, DECR1, PLOD1, HADH, GCLM, DDX21, PCM1, RPL4, PSMC3, SDF4, PRMT3, MCM3, PIN1, SNX3, DCTN4, ATP1B1, SF3A1, PLA2G4A, DLAT, TIMCC, KYNU, ABR, ACTN4, DDX39B, CA12, UNC45A, WARS1, MATR3, NDUFS2, HEXIM1, SLC30A1, PARK7, ALDOC, S100A10, UFC1, PTK2, CUL3, SPCS2, AK2, PCYOX1, ANXA3, JMJD6, CAP2, SRP54, SGTA, UQCRC1, RMDN1, SLC7A11, UCHL1, NLRP2, DNAJA2, TRIM16, RPL8, RPS28, ATP5F1C, BTF3, CAPZB, CNTN1, EIF3H, ATP5PO, DLD, RECQL, TMED7, SNRNP70, ARFIP1, LUC7L, CNPY2, CLTA, DNAAF5, MDH2, DENR, GGCT, NUBP2, MYO6, CAB39, AFAP1L2, NIPSNAP1, MIF, POLD1, TBCD, RPS2, DDX46, METAP1, CRKL, HEXB, LRPAP1, PSME3, RPL10A, SPINT2, ACAT1, RCC2, PSMB6, RPL32, SNX6, YWHAQ, PPP6C, BLMH, UBLCP1, NCAPD2, GTF2I, CCDC124, AHSA1, YARS1, OTUB1, EIF2A, TNPO1, STAT3, ITGB1, LIMS1, RAB1A, PNP, EMD, SH3KBP1, BIRC6, MYH10, EPHA2, FABP5, SRPRB, TRIM25, EPN1, VAPB, PUF60, DDB1, LGALS3, HLA-A, PNPT1, FSCN1, RPL14, COPZ1, PDCD6IP, CTPS1, PTDSS1, ELOB, SNRPA1, CLIP1, CDK1, PFDN5, API5, EIF6, ZC3HAV1L, GSR, CKAP4, SDHA, STT3A, PPP1R14A, RPL31, COPS8, EPS8L2, IPO4, EPHX1, IMPDH1, EPB41L1, SAE1, POR, TIMM44, RPL15, TMEM167A, PAIP1, PRKDC, DDX5, RPSA, BZW1, ITGB5, NDRG1, IGF2BP3, SLC25A5, VPS35, EIF3L, AKR1C3, MSTO1, NUCB2, GFM1, GAPDH, ASNS, UFM1, ZC3H15, ATP1A1, RACK1, NCAPH, TIAL1, ATG3, ETF1, EIF4G2, RCN2, EEF1G, SH3GL1, XPO5, RAD23B, AHCY, CPSF6, RPL30, ANP32A, AIFM1, SRSF5, MCM2, PRDX4, EIF4A1, SSR4, SLIRP, SBDS, RPL23A, UBAP2L, GORASP2, COTL1, NUDT1, ANXA11, COPS5, CNDP2, TP53I3, APEX1, TAGLN2, FDPS, VCP, SNRPD3, SUPT16H, CDV3, ITGAV, NPM3, DUT, PPP5C, MAP2K2, PCMT1, PDLIM1, SSRP1, SNRNP200, CTNND1, ROCK2, NFKB2, RPL22, PCBP2, PTRH2, HPGD, IRGQ, NTPCR, PARP4, COLGALT1, G3BP2, CASP8, U2AF2, CANX, PYCARD, RBBP7, PDLIM7, TBCB, JPT1, DRG1, SNX12, TMEM245, UGDH, HSPA4, USP10, LUC7L2, RALB, RNH1, LDHB, TMX3, RANGAP1, ERH, ZC3HAV1, HTATIP2, GRAMD1A, RNPS1, PPP6R1, ARFGAP1, PIGS, MAT2B, TXNDC17, CBR1, MISP, RPL3, SEC24C
Column: elife-50705-fig2-data1.xlsx-merm1_2validimpute-Gene_names
Caption: knockdown downregulated 83 proteins and upregulated 64, out of a total of 3255 identified (**Figure 2—source data 1**)  Proteomics data table.Proteomics was performed on A549 cell lysates 48 hr after transfection with either BUD23-targeting siRNA or control siRNA. Significantly down-regulated and up-regulated proteins were defined using Welch’s T-test with a permutation-based FDR < 0.05

Genes (148): RPS18, RPS15A, HSPA14, TRMT112, HSPA1B, RPS9, CSDE1, RPIA, PHGDH, TSG101, VAT1, RPS8, RHOG, GRPEL1, ALDH3A2, RPS6, EEF1B2, RPLP2, SRXN1, RPS16, IPO4, RPS2, CDK6, BLMH, EEF1G, RPL10, ASNS, TOMM70, JPT1, GSTO1, RPLP1, ANP32B, ITGA3, ITGB1, RSU1, MCCC2, AKR1C2, GNAI3, RAB7A, SGTA, RPS28, RPL35, RPL30, EIF1AX, DLST, EEF1D, HERC4, RPS3A, TUBB3, BANF1, RPS24, PABPC1, RPL7, PSPH, OCIAD2, RPS19, FADS2, LPP, PLS3, CIAPIN1, PEPD, VIM, MCTS1, CNDP2, PRPS2, CCT6A, RPS25, RPS20, ECH1, RPS14, FKBP10, ITGA2, CNTN1, RPS21, RPL3, RPS10, EPHA2, CCT7, ZC3H15, RRM1, CLPX, CHP1, HSP90AB1, RPS5, WDR1, RPS11, NUDT19, UCHL5, RPS4X, RPS27, RPSA, HMOX1, RPL12, PSAT1, ANXA3, DNAJB1, ABR, NEDD4, PDCD6, ADSS2, RACK1, HNRNPM, RPL6, RPS13, PDIA4, ANP32A, NUCB1, TCP1, SNX3, RPL9, CALU, RPL17, SUGT1, CCT5, PTGR1, RPS12, AGR2, RPS26, EIF5, CRK, RPS17, RPL15, CCT8, PFKP, RPS23, RPL4, RPL32, SUMF2, RCC2, COPS6, RPS29, CYRIB, RAB6A, PDAP1, RPS3, PRDX6, TPT1, FDXR, AKAP12, DYNC1H1, TACO1, ZMPSTE24, SF3B1, UFC1, BZW1, RPL13, LMAN2, RPLP0
Column: elife-50705-fig2-data1.xlsx-sig-Gene_names

Paper: PMC7002040
